Paper: PMC11903676
Source: Rummagene, which extracts columns of genes from supplementary tables. Genes are given as human symbols even where the study used another organism, and not in the table's order.

Column: 41467_2025_Article_57829.nxml-Table_1-Nearby_gene
Genes (21): ACOXL, ANXA11, ARID5A, CCDC88B, CCL24, CD200, CDC25C, HOMER2, ITPR1, LAT, MVB12B, PLCL1, PPARG, RCSD1, SH2B3, SP140, TSFM, TYK2, UBASH3A, ZAP70, ZNF365

Column: 41467_2025_Article_57829.nxml-Table_2-Nearby_gene
Genes (21): ACOXL, ANXA11, ARID5A, ATXN2, CCDC88B, CCL24, FAM117B, GOLPH3L, HOMER2, ITPR1, KCNK3, LAT, OPTN, PAPOLG, PLCL1, RCSD1, RNF215, TYK2, UBASH3A, ZAP70, ZNF365

Column: 41467_2025_57829_MOESM4_ESM.xlsx-Sheet1-Unnamed_3
Genes (19): ACOXL, ANXA11, ARID5A, CCDC88B, CCL24, CD200, CDC25C, HOMER2, MVB12B, PLCL1, PPARG, RCSD1, SH2B3, SP140, TSFM, TYK2, UBASH3A, ZAP70, ZNF365

Column: 41467_2025_57829_MOESM5_ESM.xlsx-Sheet1-Unnamed_2
Genes (85): ABT1, AGPAT1, AIF1, ANXA11, AVIL, BAG6, BTN2A2, BTN3A2, BTN3A3, CASTOR1, CCDC88B, CCHCR1, CERS2, CTSK, DDAH2, DEMA1, DYDC2, EEF1AKMT3, ESYT2, FAM117B, GPANK1, GSDMB, H1-5, H2AC14, H2BC11, H2BC12, H4C9, HLA-B, HLA-DQA2, HLA-DQB1, HLA-DRB5, HLA-G, HORMAD1, ITPKA, ITPR3, JAK2, KCNK3, LAT, LBH, LCAT, LGALS9, MCL1, MDH2, METTL1, MICA, OPTN, OR2H2, PGBD1, PHETA1, PHYH, PIP4K2C, PLCB3, PLCL1, POR, PPP1R14B, PRRT1, PRSS16, PRUNE1, PRXL2A, PTPRC, RFTN2, RORC, SETDB1, SH2B3, SLC35D1, SLC7A6, STYXL1, TCF19, TDRKH, TGIF1, TIAL1, TMEM120A, TRIM15, TSFM, TSPAN14, TYK2, UBASH3A, UQCC2, ZKSCAN3, ZKSCAN4, ZNF165, ZNF513, ZSCAN12, ZSCAN26, ZSCAN9

Column: 41467_2025_57829_MOESM8_ESM.xlsx-Sheet1-Unnamed_1
Genes (10): AIF1, ALDH2, BTN3A3, FCRLB, IL1RN, IL2RB, ITPKA, MANBA, NFKB1, POR

Column: 41467_2025_57829_MOESM11_ESM.pdf-1-Nearest_gene
Genes (8): ACOXL, ARID5A, CD200, PLCL1, PPARG, RCSD1, SP140, ZAP70

Column: 41467_2025_57829_MOESM11_ESM.pdf-2-AC008703_1
Genes (10): ANXA11, CCDC88B, CCL24, HOMER2, MVB12B, SH2B3, TSFM, TYK2, UBASH3A, ZNF365

Column: 41467_2025_57829_MOESM12_ESM.xlsx-Figure_1a-delabel
Genes (18): ABT1, BAG6, BTN2A2, BTN3A2, CCDC88B, DDAH2, HLA-DQA2, HLA-DQB1, HLA-DRB5, OR2H2, PLCL1, PRXL2A, TCF19, TRIM15, UBASH3A, ZKSCAN3, ZSCAN12, ZSCAN9

Column: 41467_2025_57829_MOESM12_ESM.xlsx-Figre_1b-delabel
Genes (18): ABT1, AGPAT1, AIF1, CCDC88B, DDAH2, FAM117B, H1-5, H2AC14, H2BC11, HLA-DQA2, PGBD1, PLCL1, PRRT1, PRSS16, PRXL2A, TCF19, UBASH3A, ZSCAN9

Column: 41467_2025_57829_MOESM12_ESM.xlsx-Figure_1c-delabel
Genes (19): ABT1, BTN2A2, BTN3A2, CCDC88B, CCHCR1, GPANK1, H1-5, H2BC11, H2BC12, HLA-DQB1, HLA-G, PPP1R14B, PRSS16, RFTN2, TCF19, TRIM15, UBASH3A, UQCC2, ZKSCAN4

Column: 41467_2025_57829_MOESM12_ESM.xlsx-Figure_4a-Protein
Genes (1651): A1BG, A4GALT, A4GNT, AASDHPPT, ABHD10, ABLIM3, ABO, ACAA1, ACADM, ACADSB, ACADVL, ACAN, ACAP2, ACAT1, ACAT2, ACBD6, ACE, ACOT13, ACP1, ACP5, ACP6, ACSF2, ACVRL1, ACY1, ADA2, ADAM22, ADAM23, ADAM9, ADAMTS13, ADAMTS5, ADAMTSL1, ADAMTSL2, ADGRE2, ADGRF5, ADH1A, ADH1B, ADH1C, ADH4, ADH5, ADH6, ADH7, ADI1, ADIPOQ, ADK, ADM2, ADPRS, ADSS1, AFM, AGER, AGFG1, AGRN, AGRP, AGT, AHSG, AIF1, AIF1L, AK1, AKR1A1, AKR1B1, AKR1C3, AKR1C4, AKR1D1, AKR7A2, AKR7A3, ALAD, ALB, ALCAM, ALDH1A1, ALDH2, ALDH3A1, ALDH3B1, ALDH6A1, ALDOB, ALDOC, ALKBH3, ALOX15B, ALPG, AMBP, AMIGO2, AMY1A, AMY2A, AMY2B, ANG, ANGPT1, ANGPT2, ANGPTL1, ANGPTL3, ANGPTL4, ANKRD27, ANTXR1, ANTXR2, ANXA1, ANXA11, ANXA2, ANXA4, ANXA5, ANXA7, AOC1, AOC2, AP1G2, APCS, APLP2, APMAP, APOA1, APOA4, APOA5, APOB, APOBEC3G, APOC3, APOE, APOF, APOH, APOL1, APOL3, APP, APRT, ARB2A, ARF4, ARFIP1, ARG1, ARHGAP25, ARHGAP45, ARHGEF25, ARL3, ARL4D, ARPC1B, ARRB1, ARSA, ARSB, ARSK, ART3, ART4, AS3MT, ASAH2, ASF1A, ASGR1, ASIP, ASL, ASPH, ASPN, ASRGL1, ATF6, ATOX1, ATP1B2, ATRN, ATXN3, AZGP1, B3GALT6, B3GAT3, B3GLCT, B3GNT2, B3GNT8, B4GALT1, B4GALT2, B4GALT6, B4GALT7, BCAM, BCAN, BCAT2, BCHE, BCL10, BDH2, BDNF, BET1L, BID, BIN1, BLVRA, BLVRB, BMP1, BMP7, BMPER, BOC, BOLA1, BOLA3, BPGM, BPHL, BPI, BPIFA2, BPIFB1, BPNT1, BPNT2, BRSK2, BST1, BTC, BTD, BTN3A1, BTN3A3, BTNL8, BTNL9, C1QC, C1QL1, C1QTNF3, C1QTNF5, C1QTNF9, C1R, C1RL, C1S, C1orf198, C1orf56, C2, C3, C4BPA, C5, C6, C7, C8G, CA1, CA10, CA11, CA12, CA13, CA3, CA6, CA8, CACYBP, CALB2, CALCB, CALCOCO2, CAMK2D, CAMP, CAPG, CAPN2, CASP3, CASS4, CAT, CBL, CBLN1, CBLN4, CBR1, CBR3, CCDC126, CCDC134, CCDC50, CCDC80, CCL11, CCL14, CCL16, CCL17, CCL18, CCL19, CCL21, CCL22, CCL23, CCL25, CCL27, CCL28, CCL5, CCL7, CCL8, CCM2, CCN4, CCN5, CCNH, CCS, CCT5, CD109, CD14, CD160, CD177, CD200, CD200R1, CD209, CD248, CD274, CD300A, CD300C, CD33, CD36, CD4, CD46, CD48, CD55, CD58, CD59, CD5L, CD68, CD7, CD72, CD86, CD8A, CDCP1, CDH17, CDH5, CDHR5, CDKN2D, CDNF, CEACAM8, CEL, CELA2A, CEMIP2, CES1, CETN3, CFD, CFH, CFHR1, CFHR2, CFHR3, CFHR4, CFHR5, CFL2, CHAD, CHGA, CHGB, CHI3L1, CHI3L2, CHIT1, CHKB, CHL1, CHMP2B, CHRD, CHRDL2, CHST11, CHST12, CHST15, CHST4, CHST9, CILP2, CINP, CKMT1A, CKMT2, CLEC11A, CLEC12A, CLEC1B, CLEC3B, CLEC4C, CLEC4G, CLIC5, CLINT1, CLMP, CLN5, CLPS, CLSTN1, CLSTN2, CMBL, CMPK1, CNDP1, CNN1, CNP, CNPY3, CNRIP1, CNTFR, CNTN1, CNTN2, CNTN4, CNTN5, CNTNAP2, COCH, COL10A1, COL15A1, COL18A1, COL1A1, COL28A1, COL2A1, COL3A1, COL6A1, COL6A2, COL6A3, COL9A1, COLEC10, COLEC11, COLEC12, COLGALT1, COMP, COMT, CP, CPA4, CPB1, CPB2, CPLX1, CPM, CPN2, CPNE1, CPOX, CPQ, CPXM1, CPZ, CR1, CR2, CRABP2, CRADD, CRAT, CREB3L4, CREG1, CRELD1, CRH, CRHBP, CRIPTO, CRISP2, CRISPLD2, CRLF1, CRNN, CROT, CRTAC1, CRTAM, CRYBB1, CRYGD, CRYZ, CSF1R, CSF2RB, CSGALNACT2, CSK, CSNK2B, CSRP1, CST1, CST2, CST3, CST4, CST5, CST6, CST7, CTRB1, CTRB2, CTSB, CTSD, CTSE, CTSF, CTSH, CTSO, CTSS, CTSZ, CX3CL1, CXCL1, CXCL12, CXCL16, CXCL5, CXCL6, CXCL8, CXCL9, CYB5A, CYB5D2, CYB5R2, CYRIB, CYTL1, DAPK2, DARS1, DARS2, DBI, DBNL, DCLK1, DCTD, DCTPP1, DCXR, DDOST, DDT, DDX19A, DDX19B, DECR1, DECR2, DEF6, DEFA5, DEFB1, DHX58, DKK1, DKK3, DKKL1, DLK1, DLK2, DLL1, DLL4, DMKN, DNAJA4, DNAJB11, DNAJB12, DNAJB14, DNAJB4, DNAJB6, DNAJB9, DNAJC10, DNAJC17, DNAJC27, DNAJC30, DNER, DNPH1, DOC2B, DOK2, DPEP1, DPEP2, DPP7, DPT, DPY30, DSC2, DSCAM, DSG2, DTD2, DTX3L, DTYMK, DUSP28, DUT, DYNLL2, EBI3, ECH1, ECHS1, ECI1, ECI2, ECM1, EDAR, EDIL3, EFEMP1, EFNA3, EFNB2, EGF, EGFLAM, EGFR, EHBP1, EIF1AD, EIF2B1, ELANE, ELMO1, EMILIN3, ENDOU, ENGASE, ENO2, ENO3, ENPEP, ENPP2, ENPP5, ENPP6, ENPP7, ENTPD5, ENTPD6, EPB41, EPHA1, EPHA10, EPHA2, EPHA4, EPHA5, EPHB1, EPHB2, EPHB4, EPHB6, ERAP1, ERAP2, ERBB3, ERLEC1, ESAM, ESD, ESM1, ESS2, ETFA, EVA1C, EVL, F13B, F2, F5, F7, FABP1, FABP2, FABP4, FAHD1, FAIM, FAM151A, FAM171A1, FAM171B, FAM177A1, FAM20A, FAM20B, FAM234B, FAM3B, FAM3D, FAS, FBLN1, FBLN5, FBP1, FBP2, FCGR2A, FCGR2B, FCGR3A, FCGR3B, FCMR, FCN1, FCN2, FCN3, FCRL3, FCRL4, FCRL6, FCRLB, FETUB, FGF2, FGF23, FGFBP1, FGFBP3, FGFR1, FGFR3, FGG, FGL1, FGL2, FGR, FH, FHIT, FIS1, FJX1, FKBP1B, FKBP2, FKBP4, FKBP7, FLII, FLRT2, FLRT3, FLT1, FLT4, FMOD, FN1, FOLH1, FOLR3, FOXO3, FRZB, FSTL1, FSTL3, FSTL4, FSTL5, FTCD, FTL, FUT3, FUT5, FUT8, G3BP1, GAA, GABARAPL2, GALNT13, GALNT16, GALP, GAPDH, GAS1, GAS6, GATM, GBP1, GBP2, GC, GCA, GCKR, GCLM, GDF15, GDI2, GFER, GFRA1, GFRAL, GFUS, GGH, GGPS1, GHR, GIP, GKN2, GLB1, GLCE, GLIPR1, GLIPR2, GLO1, GLRX, GLRX2, GLRX3, GLTPD2, GLUL, GM2A, GMDS, GMFG, GMPR, GMPR2, GNGT2, GNLY, GNMT, GNPDA1, GNPNAT1, GNPTG, GNRH2, GOLM1, GOLM2, GP1BA, GP5, GPC1, GPC5, GPC6, GPCPD1, GPD1, GPN1, GPNMB, GPT, GPX7, GRAMD1C, GRAP, GRAP2, GREM2, GRHPR, GRN, GSN, GSR, GSS, GSTA1, GSTM1, GSTM3, GSTM4, GSTO1, GSTP1, GSTT1, GSTT2B, GSTZ1, GUCA2B, GUK1, GUSB, GXYLT1, GZMA, GZMB, GZMK, GZMM, H1-10, H6PD, HADH, HAGH, HAPLN1, HAPLN4, HAVCR1, HAVCR2, HBEGF, HBQ1, HBZ, HDGF, HDGFL3, HDHD2, HDHD3, HEBP1, HEXB, HEXIM1, HEXIM2, HGD, HGF, HGFAC, HHIP, HIBCH, HINT1, HJV, HK2, HMBS, HMOX1, HNRNPAB, HOMER2, HP, HPCAL1, HPGDS, HPSE, HRG, HS3ST3B1, HS6ST1, HSD17B14, HSF1, HSP90B1, HSPA13, HSPB1, HSPG2, HTATIP2, HTN3, HTRA1, IBSP, ICAM1, ICAM4, ICAM5, ICOSLG, IDH1, IDI1, IDO1, IDUA, IER3, IFI16, IFIT3, IFNAR1, IFNGR1, IFNL3, IFNLR1, IGDCC4, IGF1R, IGF2R, IGFALS, IGFBP1, IGFBP2, IGFBP4, IGFBP5, IGFBP6, IGFBP7, IGFLR1, IGLL1, IGLON5, IGSF3, IGSF8, IHH, IL10RB, IL11RA, IL12B, IL12RB1, IL15RA, IL16, IL17B, IL17RA, IL17RD, IL18R1, IL18RAP, IL1R1, IL1R2, IL1RAP, IL1RN, IL20RA, IL22, IL22RA2, IL27RA, IL2RA, IL2RB, IL33R, IL36R, IL5RA, IL6R, IL6ST, IL7R, IL9, INHBA, INHBB, INHBC, INPP5B, INSL5, INSR, IRAG1, IRAK4, IRF2, IRF3, ISLR2, ISOC1, ITGA2, ITIH1, ITIH2, ITIH3, ITIH4, ITIH5, ITLN1, ITPA, ITPKA, IVD, JAG1, JUND, KCNAB2, KDR, KIAA1549L, KIRREL2, KL, KLB, KLC1, KLK10, KLK11, KLK12, KLK14, KLK3, KLK7, KLK8, KLKB1, KLRB1, KNG1, KPNA2, KPNA6, KREMEN1, KRT1, KRT20, KRT5, KYAT3, KYNU, LAG3, LAMC2, LANCL1, LAP3, LARGE1, LAYN, LBP, LCN1, LCN2, LCP1, LCT, LDHA, LDHB, LDHC, LDLRAP1, LEAP2, LECT2, LEFTY2, LEPR, LGALS2, LGALS3BP, LGALS4, LGALS9, LGALSL, LGMN, LGR4, LGR5, LHB, LIFR, LILRA3, LILRB5, LIMA1, LINGO1, LIPN, LMAN2, LMAN2L, LOXL3, LPO, LRIG1, LRP10, LRP11, LRP12, LRP4, LRP8, LRPAP1, LRRC15, LRRC32, LRRC4B, LRRC4C, LRRTM2, LRRTM4, LSAMP, LTBP4, LTF, LUM, LY6G6D, LY75, LY9, LYPD3, LYPLAL1, LYVE1, LYZ, LZIC, MAGI2, MAN1A2, MAN1C1, MAN2B2, MANBA, MANEA, MANF, MANSC1, MANSC4, MAP1LC3A, MAP2K1, MAP2K3, MAP3K3, MAPK13, MAPK8, MAPK9, MAPKAPK2, MAPRE1, MAPRE2, MARK3, MASP1, MATN2, MATN3, MATN4, MAX, MCEE, MCEMP1, MCF2L, MCL1, MDGA1, MDGA2, MDH1, MDK, MESD, MET, METAP1, METTL24, MFAP2, MFAP4, MFGE8, MFNG, MGAT1, MGAT2, MGAT4B, MGAT4C, MGP, MIA, MICA, MIF, MINPP1, MLN, MMAB, MMP1, MMP10, MMP12, MMP13, MMP16, MMP19, MMP2, MMP7, MMP8, MMP9, MPG, MPO, MPPED2, MPST, MRC2, MSMB, MSMP, MSR1, MST1, MTHFD1, MTHFD2, MTHFS, MTHFSD, MTRF1L, MUC16, MUSK, MVD, MXRA7, MXRA8, MYBPC1, MYO6, MYOC, MYOM2, MYORG, MYZAP, NAAA, NADK, NAGK, NAGLU, NAGPA, NANS, NAP1L4, NAPG, NAXE, NBL1, NCAM1, NCAM2, NCAN, NCR3, NDE1, NDRG3, NDST1, NECTIN2, NECTIN4, NEGR1, NEK7, NELL1, NETO1, NFASC, NFKB1, NHEJ1, NID1, NID2, NIT2, NLGN1, NLGN2, NMB, NME2, NME4, NMRAL1, NMRK1, NMT1, NMT2, NNMT, NOG, NOTCH1, NOTCH3, NOTUM, NPDC1, NPL, NPNT, NPPA, NPPB, NPTX1, NPTX2, NPTXR, NPW, NQO1, NQO2, NRBP1, NRCAM, NRP1, NRP2, NRXN3, NSFL1C, NT5C, NT5C2, NT5C3A, NT5C3B, NT5DC3, NT5E, NT5M, NTF3, NTM, NTN1, NTN4, NTNG1, NTRK2, NTRK3, NUCB1, NUDCD3, NUDT1, NUDT12, NUDT2, NUDT5, NUDT9, OAF, OBP2B, OGN, OLA1, OLFM1, OLFM2, OLFML3, OLR1, OMD, OMG, OPCML, OSMR, OVCA2, OXT, P4HB, PAICS, PAK4, PAM, PARK7, PARP1, PARVA, PATE4, PAWR, PCBD1, PCBD2, PCDH10, PCDH9, PCNP, PCOLCE, PCOLCE2, PCSK1, PCSK2, PCSK7, PCSK9, PCYOX1, PDCD1LG2, PDCD5, PDCD6, PDCD6IP, PDE4A, PDE5A, PDGFA, PDGFD, PDGFRA, PDGFRB, PDGFRL, PDHX, PDIA5, PDK1, PDLIM1, PDLIM4, PDXK, PEAR1, PEBP1, PECR, PELO, PENK, PEX14, PF4, PF4V1, PFKM, PGD, PGLS, PGLYRP1, PGLYRP2, PGLYRP3, PGM1, PGM2, PGP, PHPT1, PI3, PIANP, PIGR, PIK3CG, PILRA, PIP, PIP4K2A, PKDCC, PKLR, PKM, PKP2, PLA2G12B, PLA2G2A, PLA2G7, PLA2R1, PLAAT2, PLAT, PLAU, PLAUR, PLCG1, PLCG2, PLD3, PLEK, PLEKHA1, PLEKHA7, PLG, PLOD2, PLOD3, PLTP, PLXNA1, PLXNA4, PLXNB2, PLXNC1, PLXND1, PMEL, PMM1, PMM2, PMVK, PNKP, PNLIPRP1, PNLIPRP2, PNP, POFUT1, POFUT3, POGLUT1, POGLUT3, POLI, POLM, POMC, POMGNT2, POR, POSTN, PPA1, PPA2, PPCS, PPIC, PPID, PPIE, PPIH, PPIL1, PPP1R14A, PPP1R1A, PPP2R5A, PPT1, PRCP, PRDX1, PRDX6, PREP, PRG3, PRKCA, PRKCB, PRKCSH, PROC, PROK2, PROS1, PRPSAP1, PRPSAP2, PRSS1, PRSS2, PRSS27, PRSS3, PRSS57, PRSS8, PRTN3, PRXL2A, PSAPL1, PSAT1, PSG3, PSG4, PSG5, PSG7, PSG9, PSMB1, PSMB4, PSMD9, PSME1, PSME2, PTEN, PTGDS, PTGES2, PTGFRN, PTGR1, PTGR3, PTHLH, PTK7, PTN, PTPN7, PTPN9, PTPRJ, PTPRS, PTPRU, PXDN, PYGL, PYY, PZP, QDPR, QPCT, QPCTL, QSOX2, RAB1A, RAB21, RAB22A, RAB31, RAD23B, RAD51D, RALB, RAP1GDS1, RARRES1, RARRES2, RBM17, RBP1, RBP4, RBP5, RBP7, RCAN1, RCN1, RECQL, REG1A, REG1B, REG3A, REG3G, REG4, RELT, REN, RET, RETN, REXO2, RFESD, RFK, RGMB, RGS18, RHOC, RIDA, RIGI, RIPK2, RMDN1, RNASE1, RNASE2, RNASE3, RNASE4, RNASE6, RNASET2, RNPEP, ROBO1, ROBO2, ROR1, ROR2, RPE, RPIA, RPN1, RPS6KA1, RRAS2, RRM1, RRM2B, RSPO1, RSPO3, RSPO4, RTN4IP1, RTN4R, RTP4, S100A12, S100A14, S100A16, S100A2, S100A4, S100A6, S100A7, S100A9, SAA1, SAA2, SAA4, SAR1A, SARS2, SAT2, SBDS, SCARA5, SCARF1, SCARF2, SCG3, SCGB3A1, SCGN, SCIN, SCO2, SCT, SCUBE1, SCUBE3, SDCBP2, SDF2, SDF2L1, SDSL, SECTM1, SELE, SELENOM, SELENOW, SELL, SELP, SELPLG, SEMA3E, SEMA3G, SEMA4A, SEMA4C, SEMA4D, SEMA5A, SEMA6A, SEMA6B, SEMA7A, SEPSECS, SEPTIN11, SERPINA10, SERPINA11, SERPINA12, SERPINA3, SERPINA4, SERPINA5, SERPINA9, SERPINB1, SERPINB13, SERPINB4, SERPINB5, SERPINB8, SERPINC1, SERPIND1, SERPINE1, SERPINE2, SERPINF1, SERPINF2, SERPING1, SERPINH1, SEZ6L, SF3B4, SFRP1, SFRP4, SFTPB, SFTPD, SGK3, SH3BGRL2, SH3BGRL3, SH3BP2, SH3GLB2, SHANK3, SHBG, SHH, SHMT1, SIAE, SIGLEC1, SIGLEC12, SIGLEC14, SIGLEC5, SIGLEC6, SIGLEC7, SIGLEC9, SIRPA, SIRPB1, SIRPG, SLAMF6, SLAMF7, SLIT2, SLITRK1, SLITRK3, SLITRK5, SLITRK6, SMAD1, SMAP1, SMOC1, SMOC2, SMPD1, SMPDL3A, SNAP29, SNCA, SNPH, SNUPN, SNX1, SNX8, SOD3, SORCS1, SORD, SPARC, SPARCL1, SPART, SPATA20, SPINK1, SPINK2, SPINK4, SPINK5, SPINK6, SPINK7, SPINT1, SPINT2, SPINT3, SPOCK2, SPOCK3, SPON1, SPON2, SPP1, SRA1, SRGN, SRI, SRL, ST13, ST3GAL1, ST3GAL6, ST6GALNAC6, ST8SIA6, STAMBP, STAMBPL1, STARD5, STAT3, STAT6, STC1, STIM1, STX7, STX8, SUB1, SULT1A3, SULT2A1, SUMO3, SVEP1, SWAP70, SYK, SYT11, TAC1, TAFA5, TAGLN, TAGLN2, TALDO1, TAPBPL, TBCB, TBCE, TCEA2, TCL1A, TCN1, TCN2, TEC, TEK, TEPSIN, TES, TESC, TF, TFF1, TFF2, TFF3, TFPI, TFPI2, TFRC, TG, TGFBI, TGFBR3, TGM3, TGM4, THBS1, THBS2, THBS3, THBS4, THG1L, THSD1, THYN1, TIE1, TIGIT, TIMD4, TIMP2, TIMP3, TIMP4, TIRAP, TLE5, TLL1, TLR1, TLR2, TLR3, TMEFF1, TMEM106A, TMEM106B, TMEM132A, TMEM132B, TMEM132C, TMEM132D, TMEM190, TMEM9, TNC, TNFAIP6, TNFAIP8, TNFRSF11B, TNFRSF17, TNFRSF19, TNFRSF1A, TNFRSF1B, TNFRSF21, TNFSF12, TNFSF13B, TNFSF14, TNFSF15, TNFSF8, TNR, TNXB, TP53I3, TPI1, TPM4, TPP1, TPSAB1, TPSB2, TPST1, TPST2, TRDMT1, TREM1, TREM2, TREML1, TREML2, TRIL, TRIM3, TRIO, TSG101, TSSC4, TSTD1, TTL, TWSG1, TXNDC12, TXNDC15, TXNDC5, TXNL4B, TYRO3, UAP1, UBASH3B, UBE2C, UBE2N, UBLCP1, UBXN2B, UCMA, UGDH, UGT1A1, UGT1A6, ULK3, UNC5B, UNC5C, UNC5D, UROS, USP15, USP8, UST, UXS1, VASN, VAV1, VEGFA, VEGFC, VIM, VIT, VNN2, VOPP1, VPS26A, VSIR, VTA1, VTN, VWA1, VWA2, VWC2, VWF, WARS1, WBP2, WFDC1, WFDC2, WFDC5, WFIKKN1, WFIKKN2, WIF1, WWOX, XCL2, XPNPEP1, XRCC4, XXYLT1, YWHAB, ZFAND1, ZG16B, ZYX

Column: 41467_2025_57829_MOESM12_ESM.xlsx-Figure_4b-Protein; 41467_2025_57829_MOESM12_ESM.xlsx-Figure_4c-Protein
Genes (19): AIF1, ALDH2, ANXA11, BTN3A1, BTN3A3, CSNK2B, FCRLB, FLT1, G3BP1, IL1RN, IL2RB, ITPKA, LGALS9, LY6G6D, MANBA, NCR3, NFKB1, POR, PRXL2A

Column: 41467_2025_57829_MOESM12_ESM.xlsx-Supplementary_Figure_7-nearestGene
Genes (20): ACOXL, ANXA11, ARID5A, C1orf141, CCDC88B, CCL24, CD200, CDC25C, HOMER2, MVB12B, PLCL1, PPARG, RCSD1, SH2B3, SP140, TSFM, TYK2, UBASH3A, ZAP70, ZNF365
